Gene lists read by software from the paper's tables and supplementary files (Rummagene). Names were converted to human gene symbols, whatever the organism studied; row order is not kept.

Genes (10): ACADS CDIPT CYB5R3 CYB5R4 DCXR G6PD IDH3G MLYCD PFKL PIK3CA
Column: Table_1.xlsx-Table_S8-Supplementary_Table_S8_Primer_sequence
Caption: ( Figure 1 ). The available clinical information of AML patients was listed in **Supplementary Table S1-6**  Click here for additional data file

Genes (355): AACS ABAT ACACA ACACB ACADS ACAT1 ACAT2 ACLY ACO1 ACO2 ACOT12 ACOX1 ACOX3 ACSM1 ACSM2A ACSM2B ACSM3 ACSM4 ACSM5 ACSM6 ACSS1 ACSS2 ACSS3 ACYP1 ACYP2 ADH1A ADH1B ADH1C ADH4 ADH5 ADH6 ADH7 ADPGK AFMID AGL AGXT AKR1A1 AKR1B1 AKR1B10 ALDH1B1 ALDH2 ALDH3A1 ALDH3A2 ALDH3B1 ALDH3B2 ALDH5A1 ALDH6A1 ALDH7A1 ALDH9A1 ALDOA ALDOB ALDOC AMDHD2 AMT AMY1A AMY1B AMY1C AMY2A AMY2B B4GALT1 B4GALT2 BCKDHA BCKDHB BDH1 BDH2 BPGM CAT CDIPT CHIA CHIT1 CMAS CRPPA CRYL1 CS CYB5R1 CYB5R2 CYB5R3 CYB5R4 CYB5R5 DBT DCXR DERA DHDH DLAT DLD DLST ECHDC1 ECHS1 EHHADH ENO1 ENO2 ENO3 ENO4 ENOSF1 ENPP1 ENPP3 FBP1 FBP2 FCSK FH FIG4 FPGT G6PC1 G6PC2 G6PC3 G6PD GAA GAD1 GAD2 GALE GALK1 GALK2 GALM GALT GANC GAPDH GAPDHS GBA3 GBE1 GCK GCSH GFPT1 GFPT2 GFUS GLA GLB1 GLDC GLO1 GLUL GLYCTK GMDS GMPPA GMPPB GNE GNPDA1 GNPDA2 GNPNAT1 GPI GRHPR GUSB GYG1 GYG2 GYS1 GYS2 H6PD HADH HADHA HAGH HAO1 HAO2 HEXA HEXB HIBCH HK1 HK2 HK3 HKDC1 HMGCL HMGCLL1 HMGCS1 HMGCS2 HOGA1 HYI IDH1 IDH2 IDH3A IDH3B IDH3G IDNK IMPA1 IMPA2 INPP1 INPP4A INPP4B INPP5A INPP5B INPP5D INPP5E INPP5F INPP5J INPP5K INPPL1 IPMK IPPK ISYNA1 ITPK1 ITPKA ITPKB ITPKC KHK KL L2HGDH LALBA LCT LDHA LDHAL6A LDHAL6B LDHB LDHC LDHD MCEE MDH1 MDH2 ME1 ME2 ME3 MGAM MGAM2 MINPP1 MIOX MLYCD MMUT MPI MTM1 MTMR1 MTMR14 MTMR2 MTMR3 MTMR4 MTMR6 MTMR7 MTMR8 NAGK NANP NANS NPL OCRL OGDH OGDHL OXCT1 OXCT2 PC PCCA PCCB PCK1 PCK2 PDHA1 PDHA2 PDHB PFKFB1 PFKFB2 PFKFB3 PFKFB4 PFKL PFKM PFKP PGAM1 PGAM2 PGAM4 PGD PGK1 PGK2 PGLS PGM1 PGM2 PGM2L1 PGM3 PGP PI4K2A PI4K2B PI4KA PI4KB PIK3C2A PIK3C2B PIK3C2G PIK3C3 PIK3CA PIK3CB PIK3CD PIK3CG PIKFYVE PIP4K2A PIP4K2B PIP4K2C PIP5K1A PIP5K1B PIP5K1C PIP5KL1 PKLR PKM PLCB1 PLCB2 PLCB3 PLCB4 PLCD1 PLCD3 PLCD4 PLCE1 PLCG1 PLCG2 PLCH1 PLCH2 PLCZ1 PMM1 PMM2 PRPS1 PRPS1L1 PRPS2 PTEN PYGB PYGL PYGM RBKS RENBP RGN RPE RPEL1 RPIA SACM1L SDHA SDHB SDHC SDHD SHMT1 SHMT2 SI SORD SUCLA2 SUCLG1 SUCLG2 SYNJ1 SYNJ2 TALDO1 TIGAR TKFC TKT TKTL1 TKTL2 TPI1 TREH UAP1 UAP1L1 UGDH UGP2 UGT1A1 UGT1A10 UGT1A3 UGT1A4 UGT1A5 UGT1A6 UGT1A7 UGT1A8 UGT1A9 UGT2A1 UGT2A2 UGT2A3 UGT2B10 UGT2B11 UGT2B15 UGT2B17 UGT2B28 UGT2B4 UGT2B7 UXS1 XYLB
Column: Table_1.xlsx-Table_S9-Supplementary_Table_S9_Carbohydrate_metabolism-related_gene
Caption: ( Figure 1 ). The available clinical information of AML patients was listed in **Supplementary Table S1-6**  Click here for additional data file

Paper: PMC9761472
